Paper: PMC6222964
Gene lists read by software from the paper's tables and supplementary files (Rummagene). Names were converted to human gene symbols, whatever the organism studied; row order is not kept.

Column: JAH3-7-e009598.nxml--Gene_Name
Caption: GAPDHCTGFTGFBSMAD3COL1A1COL3A1
Genes (6): TGFB1, GAPDH, COL3A1, SMAD3, COL1A1, CCN2
